Source: Rummagene, which extracts columns of genes from supplementary tables. Genes are given as human symbols even where the study used another organism, and not in the table's order.

Genes (8): C12orf57, C2, C3, C4A, C5, C6, C7, C9
Column: Table_1.docx-0-

Paper: PMC13713306
